Gene lists read by software from the paper's tables and supplementary files (Rummagene). Names were converted to human gene symbols, whatever the organism studied; row order is not kept.

Genes (68): PIK3C3, ZNF362, MYB, KMT2C, TBX3, HRNR, LGALS1, NBL1, VMA12, RHBG, MAP2K4, FBXW7, PAX2, PARP4, PIK3R1, ZMYM3, OR9A2, GRIA2, PIK3CA, GPRIN2, AKT1, CASZ1, CTCF, CDH1, MST1, ATAD2, TP53, PTEN, CASP8, RBMX, RO60, CDKN1B, ARID1A, ACTG1, ZFP36L1, KRAS, OR2D2, GAL3ST1, NADK, MAP3K1, IRS4, DCTD, ACTL6B, RUNX1, KCNN3, RPGR, FOXA1, TCP11, CCNI, RB1, NCOA3, CBFB, ERBB2, GPS2, FRMPD2, ARHGAP35, NCOR1, ADAMTS6, HLA-DRB1, TBL1XR1, LRIG2, ZNF28, POLR1G, AQP12A, GATA3, RAB42, CTSS, SF3B1
Column: v1.xml-Table_1-Unnamed_0

Paper: PMC4603750
